Source: Rummagene, which extracts columns of genes from supplementary tables. Genes are given as human symbols even where the study used another organism, and not in the table's order.

Genes (21): AKT1, BRAF, BRCA1, BRCA2, BRIP1, CCND1, CHEK2, CTNNB1, IDH1, MUTYH, NF1, NOTCH1, PIK3CA, PMS2, PTEN, RAD50, RAD51C, RAD51D, RET, ROS1, TP53
Column: genes-13-01362.nxml--Gene_with_Germline_Mutation

Genes (11): ATM, BRCA2, FGFR1, KMT2C, MET, NF1, PIK3CA, RAD50, RB1, ROS1, TP53
Column: genes-13-01362.nxml--Somatic_Mutation_Pathogenic

Paper: PMC9407588
